Source: Rummagene, which extracts columns of genes from supplementary tables. Genes are given as human symbols even where the study used another organism, and not in the table's order.

Genes (15): CDC37 CDC6 MMP9 CXCL13 PLAU ACTA1 RCC1 CENPF PRMT1 GAPDHS COL7A1 MAP2K2 BAK1 KRT5 MAP2K5
Column: 1471-2407-8-384.nxml--Symbol
Caption: We first identified **2**  Twenty genes that were identified as upregulated in tumors of the high SUV group compared with those of the low SUV groupCENPFCDC6gtf2bFgrGAPDHSOaz1ACTA1KRT5RCC1BAK1MMP9MAP2K5MAP2K2LitafCOL7A1HRMT1L2CXCL13PLAUCDC37Pax

Paper: PMC2631591
